Paper: PMC10909728
Source: Rummagene, which extracts columns of genes from supplementary tables. Genes are given as human symbols even where the study used another organism, and not in the table's order.

Column: mmc2.pdf-2-4
Genes (15): APC, ARID1A, BRAF, CSMD2, DNAH10, KMT2C, KMT2D, LAMA2, MUC16, MUC5B, NEB, OBSCN, PTPRT, RYR3, VPS13B

Column: mmc4.xlsx-NRGs-Genes
Genes (73): ALK, APP, ATRX, AXL, BACH2, BCL2, BCL2L11, BIRC2, BIRC3, BNIP3, BRAF, CASP8, CD40, CDC37, CDKN2A, CFLAR, CXCL8, CYLD, DIABLO, DNMT1, EGFR, FADD, FAS, FASLG, FLT3, GATA3, HAT1, HDAC9, HMGB1, HSP90AA1, HSPA4, ID1, IDH1, IDH2, IPMK, ITPK1, KLF9, LEF1, MAP3K7, MLKL, MPG, MYC, MYCN, NLRP3, OTULIN, PANX1, PLK1, RIGI, RIPK1, RIPK3, RNF31, SIRT1, SIRT2, SIRT3, SLC39A7, SPATA2, SQSTM1, STAT3, STUB1, TARDBP, TERT, TLR3, TLR4, TNF, TNFRSF1A, TNFRSF1B, TNFRSF21, TNFSF10, TRAF2, TRIM11, TSC1, USP22, ZBP1

Column: mmc5.csv--Unnamed_0
Genes (553): AAK1, AASDH, ABCA8, ABCG2, ABTB1, ACAD11, ACAT1, ACBD3, ACP4, ACP7, ACSBG1, ACSL1, ACSM3, ACTL7A, ADAD2, ADAM28, ADAMTSL3, ADARB1, ADGRA2, ADGRG2, AFG2A, ALAS2, ALDOB, ALLC, ALPK3, ALPP, ANKRD55, AOC1, APBB1IP, APBB2, APC, APOB, ARHGAP6, ARID1A, ARID2, ARL13B, ARSA, ASAP1, ASXL1, ATP10B, ATP1A1, ATP6V1C2, ATP8B1, B4GALT7, B4GAT1, BCL9L, BCOR, BHMT, BMPR2, BPIFB2, BRAF, BSCL2, BTNL8, BUB3, C11orf42, C11orf87, C1GALT1, C1QL2, CA6, CACNA1F, CAPN11, CAPN9, CARD10, CASP7, CASR, CATSPERE, CCDC112, CCDC17, CCDC50, CCDC62, CCDC66, CCNF, CCT6A, CD207, CD4, CDK10, CDON, CEACAM16, CELSR2, CEP128, CEP135, CEP95, CH25H, CHD2, CHD9, CHPF2, CHRNB2, CHST2, CIART, CIC, CLCA1, CLCN3, CLCN6, CLEC4D, CLIP3, CLTCL1, CNTN2, COL27A1, COL5A3, CREBBP, CSGALNACT2, CSMD2, CSNK2A2, CSTF2, CTR9, CTSC, CTSZ, CUTC, CYGB, CYP1B1, CYP2A13, CYP2C19, CYP4F3, DACT1, DCAF11, DCAF12, DCAF12L2, DCST1, DDR1, DDX42, DDX46, DDX5, DDX52, DENND1A, DENND1C, DHX16, DKK2, DLD, DLG1, DLGAP4, DNAH10, DNAH7, DOCK5, DPY19L3, DPYSL4, DRAP1, ECEL1, EIF2AK3, EIF3B, EIF3J, ELAPOR1, ELF2, EMC1, ENO1, ENPP3, EPB41L1, EPB42, EPHB6, EPM2AIP1, EPRS1, EPS8L1, ERP44, FAF1, FAM107B, FAM78A, FAP, FAR1, FARP1, FBXL13, FBXL18, FBXO24, FEZ2, FFAR3, FIBCD1, FICD, FKBP10, FKBP15, FKTN, FLCN, FMO5, FMR1, FNDC3A, FNDC9, FOXI3, FOXP1, FUT2, FUT8, G6PD, GABBR1, GALC, GALNTL6, GARIN4, GAS2L1, GATAD2B, GBA3, GBF1, GCC2, GCN1, GDF3, GGCX, GIPC3, GJB3, GLG1, GLI2, GNB5, GPR137, GPR160, GRIK2, GZF1, HBS1L, HDGFL2, HEATR1, HELB, HELZ2, HIC1, HIF1A, HLA-B, HLA-C, HPX, HTR6, ICA1, IFNA2, IFT80, IGSF5, IK, IL17REL, IL33R, IL3RA, IL6ST, ILDR2, INKA2, INSM2, INTS11, INTS6L, IQGAP2, IRAG2, IRGQ, ITGAE, ITGB2, ITIH4, ITIH5, ITPR2, ITPRIPL2, JAK1, JHY, JMJD7-PLA2G4B, KANK1, KCNA6, KCNC3, KCNH7, KCNJ11, KCNT1, KCTD9, KDM1B, KIAA1217, KIF21A, KIFAP3, KLC3, KLF12, KLHL29, KLKB1, KMT2C, KMT2D, KREMEN1, KRT23, KRT37, KRT72, KRT75, KRT83, LAMA2, LAMA3, LAMP1, LBP, LHPP, LIAS, LILRB1, LONP1, LOXHD1, LOXL4, LRCH3, LRP4, LRRC36, LRRC74B, LRRN1, LRTOMT, LTBP2, LTV1, LY9, MACO1, MAP2K7, MAP7, MAPK8IP2, MATN3, MCM3AP, MCTS1, MED12, MED13L, MED14, MED15, MEF2A, MFRP, MKX, MORC1, MPIG6B, MPL, MPP3, MPPE1, MRM3, MRPL16, MRTFB, MSH6, MUC16, MUC5B, MYLIP, MYO3B, MYO7B, MYO9A, MYOCD, MYORG, NAALADL1, NACAD, NADSYN1, NBR1, NCBP1, NCOA6, NCOR1, NDUFS1, NDUFV1, NEB, NEBL, NEDD9, NFKBID, NIPAL1, NIPBL, NKD1, NLRC4, NLRP11, NNT, NOL8, NOM1, NOP9, NOVA1, NOX5, NR2F6, NR4A2, NTNG2, NUGGC, NUTM1, NXF1, OBSCN, OR10G8, OR12D2, OR13C9, OR52A5, OR52E4, OR6C74, OR6P1, OR8H2, OSBP, OSCP1, P2RX7, PARD3B, PARP14, PASK, PATZ1, PAX5, PCDH1, PCDHB4, PCSK5, PCYOX1, PDZD2, PELI2, PFAS, PHACTR1, PHAX, PHF14, PHKG1, PI15, PICALM, PIF1, PIGO, PIK3R3, PIK3R5, PLCB2, PLEKHA6, PMS1, POFUT2, POGK, POLD1, POLE2, POLR3B, POMGNT1, PON2, POTEC, POTEG, PPFIA3, PPIE, PPIL2, PPP1R12B, PPP1R9A, PPRC1, PRAG1, PRAMEF7, PREB, PROKR1, PRRG1, PTCHD3, PTGFR, PTGIS, PTPN1, PTPRS, PTPRT, PXK, RABEP2, RAD54L2, RALGDS, RANBP17, RARS2, RCBTB2, RCC2, RDX, REV3L, RIDA, RIT2, RNF17, RNF31, RNF43, RO60, RORC, ROS1, RPP40, RRS1, RYR3, SAP130, SAXO6, SBNO1, SBNO2, SCN3A, SELPLG, SEMA6C, SENP6, SETD1A, SGO1, SH3GL2, SHISA6, SHROOM3, SIGLEC11, SIPA1L1, SIPA1L3, SIRT1, SLC16A10, SLC19A1, SLC24A1, SLC26A9, SLC27A4, SLC2A11, SLC35G2, SLC35G3, SLC37A1, SLC45A3, SLC4A3, SLC68A1, SLIT1, SMG8, SMTN, SNRPN, SNW1, SOHLH2, SOX7, SPATA20, SPATA31G1, SPEN, SPOCK3, SPPL2B, SPRY4, SPTBN1, SRGAP3, SS18L1, ST6GALNAC3, STAT4, STAU2, STK11IP, STK16, STON1-GTF2A1L, STRN4, SUN2, SV2B, SV2C, SWI5, SYNE3, SYNRG, SZT2, TAOK2, TAS1R3, TCEANC, TCHHL1, TCIRG1, TENT4A, TET1, TEX11, TGM6, THYN1, TJP2, TLL1, TLR9, TMC7, TMEM100, TMPRSS11B, TMPRSS11D, TNIP1, TNS4, TOPBP1, TP53I11, TPPP2, TPX2, TRAPPC12, TRIB1, TRIM71, TRIM8, TRIP6, TSNAXIP1, TSPYL5, TTLL2, UBA6, UBAC1, UBE2K, UGT1A8, ULBP3, UNC13D, UNC79, VCP, VEZF1, VPS13B, VPS33A, VWA5B1, VWF, WASHC4, WDR45B, WDR7, WDR70, WIZ, WNT9A, WWOX, XKR7, XRCC5, YTHDF1, YTHDF2, ZBTB20, ZBTB40, ZBTB48, ZC2HC1C, ZC3H18, ZNF155, ZNF16, ZNF212, ZNF341, ZNF513, ZNF556, ZNF563, ZNF579, ZNF80, ZSCAN29, ZSCAN5B
